Gene lists read by software from the paper's tables and supplementary files (Rummagene). Names were converted to human gene symbols, whatever the organism studied; row order is not kept.

Genes (10): TVP23B TFAP2A NLRP13 COG5 HOXC9 HLA-DPA1 ZNF239 UBE2D2 DMRT2 MYH7
Column: 12864_2019_Article_5695.nxml--Gene_symbols
Caption: Of **2**  Eleven differentially methylated genes between non-decidualized and decidualized ESCs and mRNA expression statusesdecidualized ESCsTFAP2AZNF239HOXC9HCG4P6FAM18BNLRP13HLA-DPA1DMRT2COG5MYH7UBE2D2

Paper: PMC6489213
